Paper: PMC3965530
Gene lists read by software from the paper's tables and supplementary files (Rummagene). Names were converted to human gene symbols, whatever the organism studied; row order is not kept.

Column: pone.0093102.s003.xlsx-TableS2_26Mut-Unnamed_2; pone.0093102.s002.xlsx-TableS1_MutRate-Unnamed_2
Caption: different tumor sites [30]. The mutated fraction for CEBPA was as high as 44% (**Tables S2**)  Read depth and frequency for the detected 26 mutations. Mutation rate prevalence was calculated by dividing mutation frequency in tumor by mutation frequency in matched normal tissue. N/D is for not determined, due to the 0 number of the mutated calls in matched normal tissue.(XLSX)  Click here for additional data file
Genes (11): TP53, CEBPA, FES, NOTCH1, MPL, PIK3R1, PIK3CA, CDKN2A, CDH1, FLT3, FGFR3
